Gene lists read by software from the paper's tables and supplementary files (Rummagene). Names were converted to human gene symbols, whatever the organism studied; row order is not kept.

Genes (10): CRP, CXCL8, IFNA1, IL10, IL13, IL1A, IL2, IL4, IL6, TNF
Column: MDS-31-995-s001.docx-0-Immune_marker; MDS-31-995-s001.docx-1-PD
Caption: Supporting Information  Click here for additional data file

Paper: PMC4957620
